Paper: PMC10823128
Gene lists read by software from the paper's tables and supplementary files (Rummagene). Names were converted to human gene symbols, whatever the organism studied; row order is not kept.

Column: main.nxml-Table_3-Gene
Genes (8): SREBF1, SCD, ELOVL6, CIDEC, APOC3, CPT1A, APOA1, FASN
